Paper: PMC12885384
Gene lists read by software from the paper's tables and supplementary files (Rummagene). Names were converted to human gene symbols, whatever the organism studied; row order is not kept.

Column: pcbi.1013194.s001.pdf-1-Fig_E_in_S1_Text_SCM_Learned_by_SCCVAE_A_Learned_adjacency_matrix_A_aggregated_by_CASP8AP2ISCA2MZT1
Genes (30): PSMC1, USP39, UBA1, TSR2, DYNLRB1, RPL37A, KPNB1, HMGCS1, CDC27, NIFK, PSMD12, RPL24, RPL37, SLC39A9, RPL13, RPL4, SF3B4, PIAS4, RPA3, RPL10A, NUF2, IGBP1, EIF2B5, RPL11, SFPQ, RBMX2, RPL3, RSL1D1, RARS1, RPLP2
